Source: Rummagene, which extracts columns of genes from supplementary tables. Genes are given as human symbols even where the study used another organism, and not in the table's order.

Genes (8): CANX, CD63, CD81, CD9, GAPDH, ILF3, IRF7, RPS18
Column: CTM2-14-e1799-s001.docx-6-Name

Paper: PMC11310283
